Paper: PMC7441370
Gene lists read by software from the paper's tables and supplementary files (Rummagene). Names were converted to human gene symbols, whatever the organism studied; row order is not kept.

Column: bsr-40-bsr20200963.nxml--Gene_symbol; bsr-40-bsr20200963.nxml--Unnamed_0
Caption: genes was associated with a diagnosis of PCRC (0.890 < AUC < 1, P-value<0.001) (**Table 3**)  Receiver operator characteristic curve analysis of hub gene expression for PCRCCLCA4GUCA2AGCGSSTMS4A12PLP1CHGAPYYVIPGUCA2B
Genes (10): PLP1, SST, PYY, GCG, VIP, MS4A12, GUCA2B, GUCA2A, CHGA, CLCA4
